Paper: PMC12057185
Source: Rummagene, which extracts columns of genes from supplementary tables. Genes are given as human symbols even where the study used another organism, and not in the table's order.

Column: 12943_2025_Article_2309.nxml-Table_3-Proteins
Genes (20): AGK, ATG16L1, BAX, CCR5, CD274, CD36, CD80, EGFR, FBXO10, FLT1, GSDMD, IFNAR1, IFNGR1, KLRK1, LDHA, MDH2, NLRP3, STING1, ULK1, ZAP70
